Gene lists read by software from the paper's tables and supplementary files (Rummagene). Names were converted to human gene symbols, whatever the organism studied; row order is not kept.

Genes (50): ARG2 ATG9A C2 CASP1 FAF1 GNG13 HLF IFNG IGLL1 IL2 IL4I1 ILK KSR1 LEFTY2 LITAF LMNB1 MAP3K4 MGST1 MMD MMD2 NAV3 NOS1 PAFAH1B1 PIM3 PPP2R2D PRDX1 PRDX4 PSAP PTPRN SAAL1 SEC11C SFN SGSM2 SLC11A1 SLC35B1 TAP1 TAP2 TGFB2 TLR4 TNFAIP1 TOM1L1 TRAM1 TRAP1 TRIAP1 TRIM27 TRIM7 TXNDC5 VIM VTI1B ZMPSTE24
Column: VMS3-10-e70006.nxml-TABLE_1-Gene_name

Genes (34): ARG2 C2 CASP1 FAF1 GNG13 IFNG IGLL1 IL2 LITAF LMNB1 MGST1 MMD NAV3 NOS1 PAFAH1B1 PRDX1 PRDX4 PSAP PTPRN SEC11C SGSM2 SLC11A1 SLC35B1 TAP1 TAP2 TGFB2 TLR4 TNFAIP1 TOM1L1 TRIM7 TXNDC5 VIM VTI1B ZMPSTE24
Column: VMS3-10-e70006.nxml-TABLE_2-Candidate_gene

Paper: PMC11467963
